Gene lists read by software from the paper's tables and supplementary files (Rummagene). Names were converted to human gene symbols, whatever the organism studied; row order is not kept.

Genes (15): LPCAT3, PRMT7, PRMT9, SLC40A1, PRMT3, WDR5, PRMT2, ACSL4, PRMT1, FTH1, PRMT6, CARM1, TFRC, PRMT5, GPX4
Column: mmc1.docx-13-Gene

Paper: PMC13659685
